Paper: PMC6592166 (part 2 of 2)
Source: Rummagene, which extracts columns of genes from supplementary tables. Genes are given as human symbols even where the study used another organism, and not in the table's order.

Column: thnov09p4141s4.xlsx-LC507_down_415_sigGenes_log2TE-geneSymbol
Caption: Supplementary file 3  Click here for additional data file
Genes (414): SEL1L3, KIT, TPM1, NDUFC2, SEC24A, DDI2, ARHGAP29, SETX, STAT1, ECM2, AJUBA, RGS5, CPB2, PCNA, IQGAP2, KLHL24, SMARCA1, MED13, CPNE3, ATP5MK, MBNL2, ZZZ3, ZNF639, SESTD1, SLC38A4, ZNF638, GOLT1B, DIS3, ANGPTL3, ABCB4, YES1, PRDX3, DHX36, CFHR5, PIGK, COPB2, LAP3, PARP4, NTN4, IPO7, MMRN1, TXNRD1, SLC39A8, ASPM, RB1, FMO4, ANKRD50, PPP1CB, UGT2B4, ETFA, ACSS3, BKGD, CALCRL, TFPI, ASPN, NCKAP1, ATP13A3, NUCB2, TXNDC9, CROT, AKR1C3, UAP1, CYP2C9, PSMD12, STRAP, CEP350, IMPACT, UGT2B7, SEPTIN11, TAF9B, STX12, LMBRD2, NCOA4, NRIP1, CBFB, IL6ST, PRKAR1A, PGAP1, CTR9, PAIP2, PLOD2, CRYZ, YTHDF3, PHF3, HMGCS1, ZNF148, SAR1B, RDX, AZI2, RNASE4, STK26, DAAM2, EEA1, RGS1, CALD1, OPA1, NAT2, SELENOF, ADH1B, ANKIB1, NSMCE4A, ZC3H11A, CENPQ, EPRS1, NUDT12, AKAP11, NDUFB6, RPS6KA3, TDO2, WDFY1, WAPL, PANK1, SLC26A2, LYPLAL1, TRAM1, SLC40A1, LRRC40, MTTP, RAB11A, CXADR, LRRK2, SERINC1, PDGFD, ARF4, SHLD2, ATRX, CFL2, TAOK1, RPA3, LPL, KIF21A, REV3L, HMGCR, IFIH1, GIMAP8, HECTD1, RANBP2, C5orf15, LMBRD1, CNKSR2, KBTBD2, DSP, COPB1, CREBRF, FCHO2, UCHL5, NADK2, AGPS, ACSL5, ECI2, HYCC1, ACAT1, POLR1F, VCPIP1, ANKRD26, MPDZ, RB1CC1, SLC4A4, UGP2, COX7B, RIF1, FAT4, BTBD7, DYNC1I2, ITCH, DENND4C, ATP11C, BIRC6, ACOX3, OXSM, SCOC, BDP1, ERI1, IFT70A, ANKRD28, LIPA, BRIX1, MMAA, ATP6V1A, MORF4L2, CTSS, RARB, RNF6, LYZ, ASCC3, FOXN2, GNB4, ABCB1, OXR1, FAM169A, GPR34, HNRNPH2, SMC6, SDHAF3, DLD, ERBIN, PIK3C2A, LIN9, CSDE1, CSE1L, VIRMA, TSNAX, SP3, HPS5, APC, TAX1BP1, UQCRB, TRIM23, GATM, VPS54, SYNE2, KMT2C, EIF4A2, HSD17B12, ETFDH, SEMA5A, ORC5, UHMK1, PLS3, PRNP, WDR35, IBTK, HSD17B6, ZNF529, MAOA, SLC5A3, TRIP12, RHOT1, RBM27, PARP14, SMAD5, SPRED1, ZNF644, SKIC3, PPP2CA, DNAJA1, ARL6IP1, NAV2, PANK3, ABCB11, AP3S1, SLC7A11, SUZ12, YIPF5, TBCEL, POT1, ABCD3, IDH1, HOOK3, CNN3, GPN3, HSD17B4, TRMT1L, RAB18, ZBTB38, MBNL3, MSANTD4, OSBPL8, AASDHPPT, LAMP2, ABCA8, SEC62, GCLM, HSPA13, HOOK1, HIPK3, RAD21, SLC25A13, ETF1, DMXL1, DNAJB9, PIK3CA, COX7A2, GPX8, BAAT, DHX32, HSDL2, CFHR1, STRN, FTH1, NAA15, SCP2, SPART, SLC16A7, AP1AR, MBL2, UTP15, MICU2, NLN, FASTKD2, GOPC, SIPA1L1, LMAN1, CALM2, IDO1, WASHC4, SNX10, CDC27, STEAP4, ADSS2, PSME4, RASSF8, RABEP1, MAP3K2, LIG4, KPNA3, FMR1, FEM1C, SRP9, ARHGEF12, MSMO1, LY96, ZFYVE16, ACO1, C5, ESD, LTBP1, SKIL, NUDCD2, NNT, ZBTB33, USP9X, WSB2, CETN3, OSBPL11, MRPS33, F13B, UBA6, PON1, TMEM14A, ADGRA3, IFNGR1, CBX5, SLCO1B3, WDR43, UEVLD, UGDH, MYO6, SLC41A2, SC5D, KLHL8, UBXN4, UGT2B15, TRAPPC13, TOP2B, DPYD, NIPBL, MTM1, LRPPRC, CAND1, PICALM, BCHE, SF3B6, EXO1, AASS, GSTA1, EFR3A, FRK, BNIP2, G3BP2, ROCK2, CAMSAP2, MRPS35, KPNA1, LEPR, EPM2AIP1, SEC23A, PNPLA8, AGL, MDH1, LIFR, ARL5B, UFL1, ITGA1, UGT2B11, CLIC4, GLUD1, EIF2A, GIMAP4, MOB1A, EFNB2, PPP4R2, PTPN12, SUB1, DPYSL2, LIN7C, RAB2A, ELL2, ITGAV, LUM, MBTD1, KLF3, TASOR2, ZBTB6, USO1, NR1D2, ARID4A, CISD1, RGN, CPNE8, ENPP4, ACADM, MYO1B, CMTR2, COQ10B, MSH6, RMDN1, ITPRID2, EPHA3, SOCS6, SLCO1B1, GBE1, MAT2B, CENPF

Column: thnov09p4141s4.xlsx-LC508_up_130_sigGenes_log2TE-geneSymbol
Caption: Supplementary file 3  Click here for additional data file
Genes (130): SLC22A25, PTPN23, TNPO2, SART1, TGFB1, SIRPA, EPN1, ESPL1, STAB1, LTBP3, CEP170B, LBH, HMG20B, ARAP1, CCDC9, IRF3, NAV2, SEPHS2, ELN, CARD10, CNPY3, STUB1, PRCC, RNF123, COL6A1, TNRC18, HAO2, CDC42EP1, CLSTN3, BCL2L12, BRD3, POLR2E, TENM1, IL4R, CIC, RETREG2, MT1G, CHKA, NOTCH4, SLC12A7, CAMSAP3, PPRC1, WNK2, KAT2A, ZYX, AGRN, SIPA1, DACT3, MPND, SORBS3, NCOR2, MIDEAS, BRD4, LSP1, CDK9, SF1, ERBB2, EBNA1BP2, RAB11B, SCAMP4, COL4A2, SH3TC1, SCAF1, KIF1C, SRRT, LTB, SERINC2, GPAT3, PER1, RUSC1, NUP210, ANKRD11, THEM6, COL1A2, KLF4, OAF, ATF5, DOK2, COL27A1, LTBR, KDM4B, MARCKSL1, COL5A1, PTMS, USP36, ARHGAP4, LAMA5, SSU72, PCNX3, PNPLA2, MLXIPL, CTC1, CSNK1D, LTBP4, MINK1, MAN2A2, NOTCH3, PTPN18, CITED4, OBSL1, ITGAX, FOXP4, PASK, MKNK2, NHERF2, PREX1, JUND, TMEM94, SLC27A3, GPRC5C, ZC3H13, FDXR, KMT2D, RAD23A, DDIT3, CASP9, HAL, ARHGEF1, PLXNB2, LAD1, PRDX5, CHPF, BCAM, TSPYL2, COL3A1, ABCC5, COL1A1, SEMA6C, DYSF, TOR3A

Column: thnov09p4141s4.xlsx-LC508_down_457_sigGenes_log2TE-geneSymbol
Caption: Supplementary file 3  Click here for additional data file
Genes (455): CSTA, KMO, CNIH1, LMAN1, EEF1A1, RPS6KA3, AIG1, RPS13, CSNK1G3, LACTB2, MRPL1, RPS23, RPL6, CPNE3, RPL19, RPL35A, CASP3, AQR, RIF1, NAA50, VTA1, GOLT1B, ARF4, KLHL9, AASDHPPT, NAP1L1, RPS4X, ADH5, DNAJC15, SELENOF, ANKRD46, CLDN12, ANGPTL3, MKLN1, DLD, APC, UQCRB, OXR1, ZNF141, TMEM47, TOMM70, ACSS3, AKAP11, TMEM126A, HNMT, ESD, SUCLG2, SEC24A, ATL2, TFB2M, ASPN, DNAJB9, SNRPD2, EIF3M, SLC25A3, PDCD10, TRAM1, HIBCH, CFHR4, ABCA5, YTHDF3, LPP, TSEN15, ZWILCH, ARHGAP12, ATP6V1A, NUDT12, TOM1L1, RO60, MFAP3, LIN7C, RPS19, CYP39A1, ATP6AP2, AK6, RPL26, STAG2, RPL23, MAOA, SCFD1, RPL30, DDX50, RPL32, HACD2, TCP1, UGT1A9, ORM2, SLC38A4, NACA, MTERF4, LUM, LYPLAL1, HSPA13, F3, YIPF5, UGT2B7, RBIS, TPP2, NCOA4, STARD4, GYS2, H4C3, MRPL47, SLC30A7, ABCD3, SLC40A1, PWP1, PPA2, TRIM23, SERPINA7, TMEM161B, CA14, RPS6, ACAA2, NSA2, NDUFA12, RFC1, RPL31, HPGD, PGM3, MBL2, ITPRID2, CSDE1, TWF1, HSPH1, NUP54, CBR4, PPARA, ATP6V1C1, HSD17B12, OMA1, EIF4A2, SC5D, WDR75, VNN1, CFL2, CCT8, FCHO2, HSDL2, NUP107, CERS6, G3BP2, ETFRF1, ABCA6, ATPSCKMT, GNPAT, METTL14, UGT2B4, MED21, TBC1D23, FASTKD2, COX7A2, TTPA, RPS25, RPS21, IPO7, MRPL13, RPL27A, OTC, ADH1A, CDKN3, COX7B, EEF2, FLRT3, ENTPD5, XRN1, SSBP1, EIF2S1, FH, SLCO1B1, CCT2, RPL5, SUCLA2, PTER, OSTC, GHR, RPL11, MRPS35, PMPCB, VPS35, UBA6, TXN, ZNF280D, LRPPRC, TSPAN8, AGL, RICTOR, GDI2, DIS3, AQP9, HSD17B11, MRPL50, CUL4B, TMEM106B, RINT1, ATP5PO, HSP90AB1, PON1, SLC38A2, SLC16A7, G2E3, WASHC4, MRPS27, AHCY, ACBD5, PANK3, CCNG1, TMEM97, RAD21, LZTFL1, UFL1, SSR3, VPS13C, ABCE1, IDH1, CYP2J2, TAF9B, TMED5, VPS26A, CUL2, AADAC, UGT1A1, BAAT, PRIM1, TXNL1, HSPA8, TBC1D8B, SPP2, ADHFE1, OGT, SLC35D1, EIF3H, EIF2S3, SF3B6, RPF2, LDHB, TMEM33, RACK1, SEPSECS, MTREX, ACAT2, NUDT21, ZNF331, PHKB, MANEA, PIGK, MRPS33, STEAP1, PRKAA1, LAP3, SEC22A, UAP1, GGH, DDX6, VIRMA, COPS4, SLC25A13, ELMOD2, PJA2, AURKB, GAPDH, RPS24, PPIP5K2, F13B, SLC17A1, ELOVL5, ODR4, GLO1, P4HA1, RPL4, COPB1, GZMK, COXFA4, ALCAM, DCPH1, EIF3L, UGT2A3, TOP2A, EIF3E, RPLP0, PFDN5, PFDN4, EXOC6, MRPS22, CDK7, RPL27, ITCH, OLA1, ZNF148, APOL6, MTTP, ZFYVE16, ECI2, KPNA3, DARS2, DSTN, CSE1L, SMLR1, DPP4, NUFIP2, SLC10A1, ACAT1, TMEM123, AK3, XPO4, MBNL3, SELENOI, VPS13A, KIF14, LIPC, ZNF24, NMD3, KLHL24, HNRNPH2, MET, TNPO1, PEX1, RPL37A, PUS3, AP3M1, COQ10B, PRLR, RIDA, ARHGAP5, ACSM3, CEPT1, LANCL1, PRDX3, GTPBP10, TIPRL, UQCRC2, LMBRD2, MINPP1, MCTS1, RPL18, RABGGTB, GPR34, LMO7, TLCD4, MGST2, CCT4, ATP5MK, NIPSNAP3A, CFHR1, ACADSB, COPB2, COPS2, FAM111B, PHF3, LEPROT, PABPC1, FMO3, EHHADH, PSMA3, RFC3, ERP44, BUB1B, RPS27L, ACADM, ETFDH, EIF2A, TDO2, JMJD1C, CEP76, RPS17, RP2, SYPL1, DPY30, FMO4, AKR1C4, ACOT13, SKIC3, ADK, ADH6, ATP5F1C, CLDN2, BUB3, EPRS1, IFIT1, SLCO1B3, RPS9, TMTC3, SLC11A2, KGD4, CPT2, PSMA5, ENPP4, TRMT10A, RPS18, DERL2, AP2B1, SEC61G, RPL37, SMIM26, CD164, CFHR5, LARP4, RLIG1, BKGD, RANBP6, SLC41A2, ELOVL2, CCL14, BROX, RB1, RORA, RNF128, LAMP2, TXNDC9, PLS3, TMED7, AGMO, TMEM209, ATP5PD, CAND1, SPTLC3, ATP5PB, ALDH9A1, RRM1, CRYZ, RPS11, TCAIM, USO1, RPL22L1, LGALS8, SNRPB2, CHM, SKA2, KYAT3, KYNU, ATAD1, SLC38A9, KLHL28, UGP2, PREPL, LTA4H, MSMO1, SLC25A5, PARP15, LYPLA1, ATP5F1E, NNT, DDX60, MMADHC, TRAPPC13, SRBD1, TPT1, PLS1, FBXO28, PSMB1, CXCL9, KRCC1, PEX3, PLRG1, STEAP2

Column: thnov09p4141s4.xlsx-LC509_up_42_sigGenes_log2TE-geneSymbol
Caption: Supplementary file 3  Click here for additional data file
Genes (42): RPLP2, EBNA1BP2, NFE2L1, AGRN, AMN, COL1A2, SLC38A10, SDF4, PLXNA2, COL4A1, CHKA, GPC3, BCAM, PCCB, COL6A3, IDUA, CKB, IGFBP7, LCN2, PCSK9, CEP68, COL6A1, COL4A2, FGFR4, HTATSF1, LMNB1, NUP210, COL1A1, SRCIN1, SPON2, RAB11B, AFP, ELN, HBB, GSN, COL6A2, NCAPD2, COL3A1, ITGAE, CNTFR, ZC3H13, DLK1

Column: thnov09p4141s4.xlsx-LC509_down_54_sigGenes_log2TE-geneSymbol
Caption: Supplementary file 3  Click here for additional data file
Genes (54): EVI2B, STARD4, AK3, SKIL, CBR4, THNSL1, OSTC, NR1H4, DNAH6, PPM1K, UBA6, ARHGAP29, RBM43, TGDS, SNX4, ATL2, AKR1D1, XRN1, COL21A1, SCRN3, LARP4, LYSMD3, UGT2B7, SNX5, DMXL1, TAX1BP3, EXOC6, SEPSECS, HGD, MME, LAMP3, RAB23, SMG1, AASS, PANK3, CSAD, FANCM, TRAPPC13, PHC3, SUGT1, ITPRID2, ABCA5, DDX60L, NDC1, GPAM, SLCO1B3, ADGRA3, CYP39A1, UAP1, SULT1B1, UGP2, RAB18, NCAPG, PIGK

Column: thnov09p4141s8.xlsx-uORF_CDS_TEcorr-Unnamed_1
Caption: Supplementary file 7  Click here for additional data file
Genes (475): PPP1CB, METTL25B, YWHAB, NCAPD2, FRS2, CHTOP, RHOU, ZNF672, ACSM3, AKR1A1, TEN1, SMIM19, C4BPA, FAM229B, CPT2, MTX2, CISD1, UQCRH, TBL1X, LBH, UBE2E3, CHD7, NME4, TMTC3, ZNF740, PPFIBP2, GOLM2, CDC42SE2, LRRC8D, COX6B1, S1PR1, AP1AR, ALAS1, CDC42EP1, UBL5, ABCD1, SOX4, SLC27A2, SPRY1, OXNAD1, BKGD, PPP6R2, THOC6, RNMT, PCSK9, RPS24, CNDP2, RNF146, IFRD1, OAF, HSF1, ADAMTSL4, AHSG, SSB, KLHDC3, KCTD20, CFHR5, SLC1A3, DNAJB2, SF3A2, ATG101, LYN, SLC20A1, IPO7, GPER1, ERBIN, PPIP5K2, RTF2, FGFR4, LRRC8A, CACYBP, TOR1AIP1, PALS1, GPBP1, CTTN, RPL38, MS4A7, ASNSD1, BTF3, ARIH2, TCEAL9, TSPAN4, MID1IP1, SLC39A7, SPINT2, ST3GAL6, GADD45G, ZC3H18, MYC, RPL14, POLR2K, ZNRF2, PRMT2, PLPPR2, CALD1, JKAMP, ZFYVE27, NME1, CEP15, TNFRSF14, SUOX, DSTN, FAM110B, GARRE1, SUCO, USP18, ABCC2, YPEL5, TMEM45A, NF1, LRP10, CREBL2, PRRC1, DARS2, ATF5, CHD9, RPS12, DNAJC10, C2, TPST1, DHX30, FDPS, ADIPOR2, WRNIP1, RBCK1, BTD, FBXO9, RAB21, SLC25A4, ZNF678, AHCYL1, RASSF4, RAB5B, KNG1, SLC4A2, TMEM184C, BBX, CROT, ZKSCAN1, ZCCHC17, PPM1B, CRISPLD2, ZNF140, TAX1BP1, EPAS1, SLC39A5, GABPA, DPH2, NONO, GTF2H1, MICAL2, SIDT2, MIS12, CTNS, IFI27, RAP1B, PAM, G0S2, SGMS2, CREB3L4, SPATS2L, F11, ZDHHC4, UQCRQ, ZNF518A, PRKCSH, ANGPTL4, OSBPL9, C1QTNF1, SLC28A1, TMPO, STRAP, PCK2, AMOTL1, ATP2B4, MEST, LRRC3, PCK1, SMARCA5, TACO1, ERAP2, MRPL52, MYL12A, NIPAL3, VCAN, CDC14A, RAD23B, SERPIND1, TCEAL1, SRSF3, CPSF2, PPP6R3, PAFAH1B1, TSPAN14, GPT2, C1QC, DGAT2, RABEPK, SLC35A5, VASP, UBA1, ATXN7L3B, KLHL7, USP53, TRAPPC12, MORN2, ZNF317, STX17, AGGF1, PDLIM5, ITCH, XPOT, CRLS1, SPOPL, DLGAP4, KYNU, AP5M1, RNF14, IL32, BUD31, STEAP3, APOL6, KCNAB2, POMK, DUT, RPL10, PAPOLA, FAABTP, ZNF10, DNAJB9, INHBC, GPR65, SMAD1, TNFAIP2, ADM, HMBOX1, SLC9D1, RBM10, ZBTB38, MRPS21, USP47, TIGD2, SLC25A44, TIMMDC1, PTPRF, SENP3, TMT1A, PDGFRA, HSD17B6, PRRG4, OCIAD1, GGPS1, PROX1, FURIN, EP300, PSMD3, SETD5, FLYWCH2, RHBDD2, ABLIM3, ALPL, ODR4, BMAL1, ARF6, GPC6, CFLAR, DKK1, CDK12, ZMIZ1, VAMP8, NOAZFP, KIAA1671, IK, HPN, UNC93A, SPSB1, TMEM248, ARF1, EPHX1, ECM1, STIM1, RAB9A, ZBED6, FYRD1, WNK1, TKFC, PCNX3, ELMOD3, SMIM3, PPP2R5B, GSDMD, TMEM176A, MAF1, MAGEH1, MTDH, GABARAPL1, UBE2D2, FOXN2, SH3RF2, SDCCAG8, STT3A, MAP2K1, EMD, GEMIN6, KLHDC10, MX1, MYO1B, PIP5K1A, HS3ST3B1, RNF128, THNSL1, ASB7, MFN2, SERPINA4, RP2, ADGRG6, MAPK6, PCGF5, ABHD6, PLEKHA3, RALGAPB, CPSF3, CDKN2C, CLEC11A, BTN3A1, TAOK2, TM7SF2, NQO2, YWHAH, CAB39, PLPPR1, PPP1R8, DHDDS, MRPL18, BEX3, NNMT, WIPI2, BZW2, SERPINA5, DYNLL1, PTPA, SGK2, ADD1, YTHDF3, EEF1B2, PHLDB2, GMNN, GNPAT, MT2A, MLEC, MANEA, CLCN5, PPARD, MSMO1, C1S, AP2M1, EXTL3, SET, MATR3, PDCD4, NIPBL, ZBTB16, PCIF1, ARID4A, URI1, BAG3, HSD17B4, CRKL, SHMT2, AHR, RALY, BRD2, NR2F2, ADK, ZC3H11A, ZNF224, RALGPS2, BIRC3, SMAD4, ZNF283, ABHD2, FAM111A, ADD3, MGAT2, ATOH8, CDKN1B, ETFDH, STYX, ZC3H7B, MAP2K3, HSD17B2, IL18BP, NFE2L1, PTP4A1, MRFAP1, SULT1C2, ZBTB10, PSD4, ANKRD12, VDAC2, GUK1, PPM1A, ACTR3, MYRIP, HTT, PLEKHA1, MIEF1, KIF1C, TAOK1, OPTN, ILF3, POLR1D, GSN, ALCAM, ACOT13, DAP3, NET1, ITIH2, MVP, CTIF, LST1, ZNF655, AHSA1, RAB10, NDST1, HSPA4, GATA4, COL4A2, IL1R1, CDK13, ATP1B1, TMEM33, PPDPF, BIRC2, PSENEN, RFC5, SLC22A9, LMO4, SLC17A4, CFHR3, EI24, MTFR1, TTLL4, EBAG9, GALK2, MET, GBF1, PARK7, SCD, BZW1, GCNT2, WDR13, IGFBP4, UBN1, U2AF2, CHN2, FAM174A, ZFYVE9, SIRT5, TMUB2, MED30, NR1H2, FNDC3B, SH2D4A, YTHDF2, WWP1, HOGA1, MRPS12, DAG1, FGFR1OP2, OTC, RNF8, SLC6A1, CBX3, SNRPN

Column: thnov09p4141s8.xlsx-dORF_CDS_TEcorr-Unnamed_1
Caption: Supplementary file 7  Click here for additional data file
Genes (59): URM1, AKR1D1, OTC, TMBIM6, BHMT, NUP62, MT1F, ERGIC1, TDO2, DBI, PRDX6, PAPOLA, NDUFAF8, ALB, SLC22A7, JUNB, ACAT1, PTPA, RNF40, SQSTM1, CFH, SSNA1, RHOU, HLA-DRA, SLC38A3, BMP1, EIF1B, MEIS1, PET117, B2M, EIF1, APOE, SCD, RGS14, PSTK, ATP11A, UGGT1, PREPL, SDHAF3, CAT, AHSG, ITIH3, VCAM1, MDH2, PEG10, HABP2, BHMT2, SMIM13, ATXN7L3B, NOP16, GPX4, PTCD1, TMSB10, IGFBP1, PCK1, TTR, COX7C, SERPING1, AKAP7

Column: thnov09p4141s7.xlsx-uORF-geneSymbol
Caption: Supplementary file 6  Click here for additional data file
Genes (573): FOXN2, ECM1, SH2D4A, PPP6R3, SLC4A2, MTDH, EMD, MSMO1, GPER1, LRRC8D, SUOX, HIF1A, CPSF3, BMAL1, TPST1, HOGA1, GPAT4, SH3RF2, GEMIN6, RABEPK, FDPS, COL4A2, TAX1BP1, OSBPL9, SNRPN, BZW2, MIEF1, MYL12A, ACMSD, CD36, AHSA1, TMEM176A, PSMA6, MRFAP1, GBF1, FGFR1OP2, UNC93A, ZNF10, SLC39A5, SLC20A1, MT2A, ZFYVE9, ST3GAL6, GOLM2, SERPINA4, YPEL5, TMT1A, U2AF2, C1S, KIF1C, GUK1, MAF1, BUD31, PHLDB2, NPC1, OXNAD1, MICAL2, ZC3H18, SPSB1, RHOB, TSPAN4, NME1, MBNL2, SQLE, MET, CDC14A, TCEAL9, WWP1, SRSF5, PSMD3, EIF4G1, PSENEN, ZNRF2, RHOU, ZNF740, YWHAB, RPL10, PPM1B, ZBED6, USP53, DARS2, MTARC2, HSPA4, RNF167, HSF1, CFHR5, RAB9A, SH3BP4, FAABTP, ZBTB10, CPSF2, USP9X, ERAP2, ZNF518A, ILF3, LRRC61, YWHAH, MIS12, PALMD, XPOT, SLC27A2, RNF146, PDLIM5, PCGF5, GNPAT, ST6GAL1, UQCRQ, RBM10, PAGR1, DAP3, HNRNPH3, MAGEH1, FRS2, MATR3, TCEAL1, GALK2, SLC1A3, SLC25A4, ARF1, KIAA1671, PLPPR2, DNAJC22, GPR65, ALCAM, SLC22A9, SLC26A1, TM7SF2, MAP2K3, RNF8, UBE2E3, UGP2, RNF4, MRPS21, CRISPLD2, CRKL, RPS12, PRRC1, SLC17A4, DCAF11, VASP, ZFYVE27, ZBED5, CDC42EP1, MVP, CDKN2C, PAFAH1B1, AHR, MYO1B, TMPO, PCNX4, OAF, IK, LCOR, LYN, RPL38, MLEC, ZNF672, GMNN, SDCCAG8, HS3ST3B1, ARMCX3, GTF2H1, PPIP5K2, IL32, SLC35A4, CHN2, MTFR1, WNK1, CHD9, IL6R, AGGF1, CPT2, DNAJC10, BZW1, ZDHHC4, PCNX3, MTX2, ZNF664, UBE3B, DAG1, SPATS2L, EEF1B2, GSDMD, HSD17B6, ERBIN, TSPAN14, YTHDF2, JKAMP, THNSL1, RNF14, MID1IP1, DYNLL1, TBL1X, IL18BP, MRPL52, EBAG9, ZNF678, MANEA, BRD2, TMEM33, NF1, ARF6, TMUB2, SGMS2, PRMT2, PPFIBP2, CFHR3, ELMOD3, CENPS-CORT, MYRIP, C4BPB, STRAP, HTT, MX1, MED30, SUCO, CDC42SE2, RPL41, PIP5K1A, SPINT2, SRP54, AMOTL1, SLC35C1, F11, ZNF317, SENP3, DNAJB9, SSB, BBX, URI1, ZBTB38, RAP1B, STEAP3, CEP15, PAPOLA, RPS24, SOX4, TMEM184C, PRKCSH, SRSF3, YTHDF3, WRNIP1, SNRK, ATOH8, KLHL7, MYC, MEST, RO60, LRP10, RFC5, RTF2, PRORP, ATF5, WIPI2, RP2, PIK3R1, FURIN, DGAT2, SULT1C2, PTPRF, RHBDD2, TEN1, TRAPPC12, GPT2, HPN, PPDPF, PTPA, AHCYL1, RBM25, LMO4, SMAD4, EPAS1, GCNT3, LRRC3, UBR2, ADM, RNF128, ZNF283, SLCO2B1, SLC28A1, ADD3, HMBOX1, SIRT5, ALPL, KNG1, TTC39C, RALGPS2, MBNL1, NR2F2, CTIF, NR1H4, KLHL24, DKK1, TTLL4, ANKRD12, SMIM19, OCIAD1, SMAD1, SOCS4, PPP1CB, MRPL18, ZNF33A, PCIF1, ZBTB16, FYRD1, ADK, SLC6A1, POLR1D, RALY, ABHD6, ADGRG6, PARK7, PPP1R15A, RSPRY1, PAM, TIRAP, ALAS1, ABHD2, ATP1B1, VCAN, NIPAL3, SF3A2, ACTR3, MS4A7, IL1R1, SLC39A7, CAB39, GPBP1, STYX, SMIM3, FAM229B, OSBPL2, NCAPD2, SULF1, C4BPA, AP1AR, PDGFRA, SLC25A3, TAOK1, NDST1, ANGPTL4, ARIH2, KCTD20, BIRC3, DHDDS, PROX1, VAMP8, ZDHHC5, ZNF655, NME4, S1PR1, STT3A, IFI27, COX6B1, RPL14, ABCC2, GNAS, IGFBP4, LBH, GPC6, EXTL3, HSD17B4, RNMT, C2, AMY2B, MME, CALD1, BTD, NPL, SET, ACSM3, POLR2A, PLEKHA3, TKFC, SLC9D1, TAOK2, TIMMDC1, NIPA2, PDCD4, POLR2K, MAPK6, AHSG, ADIPOR2, RBCK1, CDKN1B, AP2M1, GABARAPL1, VEGFA, DUT, HNRNPAB, LGALS8, PLEKHA1, CROT, FGFR4, ASNSD1, ZC3H11A, MRPS12, CDK13, DLGAP4, TM4SF4, KLHDC3, RASSF4, TOR1AIP1, PPP1R8, GSN, SPTBN1, GABPA, ADD1, CPEB4, KMT2E, IPO7, SLC39A9, RITA1, TMTC3, LURAP1L, INHBC, CBX3, SGK2, ABLIM3, SLMAP, SLC35A5, ATXN7L3B, CLCN5, C1QC, PPM1A, KYNU, ASB7, GATA4, SETD5, ATP2B4, SERPINA5, ARID4A, ZNF146, BKGD, PPARD, FAM174A, CACYBP, KCNAB2, CRLS1, CLEC11A, G0S2, PCK1, TIGD2, PSD4, TMEM45A, NQO2, SLC25A44, CTNS, NR1H2, EP300, EI24, IFRD1, NR5A2, DNAJB2, MGAT2, ZNF224, CNDP2, CFLAR, UBE2D2, PALS1, GGPS1, FAM111A, USP18, RREB1, USP47, BTF3, PRRG4, PLPPR1, PCSK9, ANXA9, SERPIND1, FNDC3A, SCD, OTC, GARRE1, MRPS17, AKR1A1, FAN1, PPP6R2, DHX30, SNX33, APOL6, WDR13, NOAZFP, ITCH, FLYWCH2, C1QTNF1, PCK2, STIM1, AP5M1, MFN2, ACOT13, CHD7, FNDC3B, SHMT2, NET1, BTN3A1, GCNT2, FBXO9, ZCCHC17, ADAMTSL4, ITIH2, ATF7IP2, ETFDH, TNFAIP2, UBA1, BEX3, NFE2L1, TNFRSF14, PPP2R5B, DHRS2, HSD17B2, METTL25B, RALGAPB, PTP4A1, FAM110B, ZC3H7B, CREB3L4, DPH2, NNMT, GADD45G, ZNF140, CTTN, THOC6, CISD1, ALG13, LST1, TRIM38, UBL5, DSTN, NR1I2, ZNF3, VDAC2, SMARCA5, RNASE4, MAP2K1, CREBL2, RAB10, KLHDC10, TACO1, OPTN, SEC24C, UBN1, MORN2, RANGRF, ZMIZ1, UQCRH, CHPF2, CDK12, ODR4, BIRC2, RAB5B, ABCD1, RAD23B, ATG101, SPOPL, CHCHD7, BAG3, LRRC8A, NONO, SIDT2, CHTOP, RAB21, ZKSCAN1, STX17, SLC35A3, MON2, POMK, SPRY1, NIPBL, AQP9, EPHX1, TMEM248

Column: thnov09p4141s7.xlsx-dORF-geneSymbol
Caption: Supplementary file 6  Click here for additional data file
Genes (78): SERPING1, TMBIM6, TOMM6, PET117, EIF1, LBX2, H2AC6, HLA-DRA, ALB, APOE, SSNA1, HABP2, GPX4, MT1F, ATP11A, NUP62, MEIS1, PEG10, ATXN7L3B, AHSG, BHMT, CAT, BHMT2, POLR3H, RCL1, TTR, SDHAF3, SLC22A7, ERGIC1, MGST1, NOP16, SLC38A3, EIF1B, PCK1, PARP9, HRG, ITIH3, PAPOLA, PTPA, SLC5A6, TMSB10, BMP1, B2M, MDH2, IGFBP1, PRDX6, PSTK, SCP2, PTCD1, SCD, PREPL, BCAP29, UGGT1, RNF40, ACAT1, AKAP7, TDO2, NDUFAF8, DBI, COX7C, SQSTM1, DIS3L2, CFH, VCAM1, RGS14, GNAS, ERCC1, AKR1D1, G6PC1, JUNB, AKT1S1, SLC46A1, SMIM13, ISG20L2, URM1, OTC, RHOU, STK24

Column: thnov09p4141s7.xlsx-overlapping-geneSymbol
Caption: Supplementary file 6  Click here for additional data file
Genes (271): FAHD1, LRRC45, TMEM223, RWDD1, MOSPD3, ENY2, IKBKB, SLC61A1, NFYA, TIRAP, NUDT2, CCNA2, ATF4, TMEM208, CLIC4, SLC22A9, PSMC5, GSTZ1, USP35, RAB5IF, UQCRC2, R3HCC1, PCMTD2, SLC51A, MT-ND5, POLA2, ARMC10, ZNF444, SLC1A4, PRKACB, HMGN2, PDE7B, TOP1, STMP1, MRS2, CTDSP1, HMGA1, NDFIP1, NRBF2, ASB6, MT2A, PSMF1, H6PD, NTPCR, ZNF524, RBCK1, DNAJC16, MFSD2A, EMSY, AHR, THEM6, SIRAL1, C11orf58, HAX1, NEU4, TCAIM, PRRC2A, ANKHD1, NNT, HSPA1A, CAPN10, VPS26B, MON1B, SLC33A2, PITPNA, SAT1, PAGR1, PRRC2C, UBE3C, TIPRL, EIF2AK1, GCGR, SHLD2, PSEN1, JMJD8, SEC14L2, THUMPD3, NIPSNAP3A, PGM1, MTR, BACH1, IL18BP, H1-0, CFH, MDH1, EIF5, HHIP, YIPF4, OSBPL9, PIK3R1, PTPRM, SAC3D1, PROC, EXOC3, SRCAP, CEP95, CGREF1, PTPRC, MMP15, GNG10, REPIN1, CAMK1D, GLIPR1, CDADC1, CDK7, SCML1, ALG13, SLC22A1, TANK, ARHGEF18, WIPF2, STAMBP, EIF2S1, MPZL1, DHTKD1, HCCS, C12orf43, ERLEC1, UBL5, CLCN3, UBB, CDH5, OGG1, ANGPTL3, IL17RA, SUPT5H, SLC38A3, STK16, SERF2, RANBP1, HABP2, FNDC3A, JUNB, MAPRE2, ITPRIPL2, COPS7B, RCL1, ZNF232, SQSTM1, SAP30L, SERPINF2, S100P, ARHGEF10L, PRPF18, C2, CCDC106, GARIN5A, ABRACL, MID1IP1, LEPR, ADGRG7, OTC, SLC26A11, CFB, CTSL, PPP1R11, ACTR3, BGN, SIDT2, DBI, DLK1, RNF34, ATF5, SNRNP70, SCD, ABCE1, PCYT2, AGL, TMEM187, OCIAD1, TRIB3, POLR2L, CLDN23, PSMA3, MYL6B, SLC28A1, OPA1, UBE2E1, NR5A2, USP14, NXT1, TATDN2, GNB2, UBAP2L, NDUFAF2, XPO7, TRIB1, DDA1, KDM2A, SDC2, MT-ND1, SMOC1, BCL2L11, ANG, C1S, LBX2, SLC25A35, SCP2, RPS27A, FAM120AOS, CAP2, LENG8, SLF2, TIMP3, RPSA, RPP38, ID1, PPP2R2A, TMEM106C, RBBP4, PLEKHA1, SZRD1, ZSWIM8, MYO9B, STRAP, BAIAP2, MFSD11, SLC50A1, PDLIM5, ATP6V1C1, ERCC1, CALM1, KXD1, EDEM1, NR1H3, CHAMP1, SLC35E3, SLC25A46, ANAPC11, SOX13, PSMD14, ZNF316, XPNPEP2, HIGD2A, FAM149A, RPL21, GPBP1, SH3BGR, TUBB, SNRPD1, TMEM263, UQCC5, UBASH3B, MCTS1, TMBIM6, SNRNP25, ARG1, IST1, AP2B1, PEBP1, PHF20, NUSAP1, POLR3H, LRMDA, EMC4, STXBP4, SELENOW, KIAA1958, CNOT6, HSPA1B, GTF3A, ZDHHC5, JKAMP, NEMF, INSIG1, UQCR10, CREB3, RELCH, SUSD6, RNF10, GNAI3

Column: thnov09p4141s7.xlsx-novel_PCG-geneSymbol
Caption: Supplementary file 6  Click here for additional data file
Genes (5): ERVK3-1, CASP8AP2, ABHD14A-ACY1, SHANK3, RNPEPL1
